Gene lists read by software from the paper's tables and supplementary files (Rummagene). Names were converted to human gene symbols, whatever the organism studied; row order is not kept.

Genes (17): UGT2B4 CYP11B2 CYP7A1 OCA2 HSD11B1 CYP1A1 HSD11B2 SHBG JMJD1C AKR1D1 AKR1C4 SRD5A2 CYP11B1 CYP19A1 CYP17A1 SRD5A1 SRD5A3
Column: v1.xml-Table_2-GENE

Genes (16): JMJD1C AKR1D1 CYP1A1 CYP11B1 HSD11B2 SHBG SRD5A2 CYP17A1 CYP19A1 SRD5A1 CYP7A1 AKR1C4 CYP11B2 UGT2B4 HSD11B1 SRD5A3
Column: v1.xml-Table_3-GENE; v1.xml-Table_4-Unnamed_0

Paper: PMC4715576
